Gene lists read by software from the paper's tables and supplementary files (Rummagene). Names were converted to human gene symbols, whatever the organism studied; row order is not kept.

Genes (41): ALS2, ANG, ANXA11, ARPP21, ATXN1, ATXN2, CAV1, CCNF, CHCHD10, CHMP2B, DCTN1, DNAJC7, ELP3, EPHA4, ERBB4, FUS, GLT8D1, HFE, HNRNPA1, HNRNPA2B1, KIF5A, MATR3, NEFH, NEK1, OPTN, PFN1, SETX, SIGMAR1, SOD1, SPG11, SPTLC1, SQSTM1, TARDBP, TBK1, TIA1, TUBA4A, UBQLN2, UNC13A, VAPB, VCP, WDR7
Column: fnins-17-1170996.nxml--Gene
Caption: Here we summarize the gene therapies targeting C9ORF72, SOD1, FUS and ATXN2 in **Table 2**  Gene therapies targeting C9orf72, SOD1, FUS and ATXN2SOD1FUSC9ORF72WVE-004ATXN2

Paper: PMC10213321
